Paper: PMC5912962
Source: Rummagene, which extracts columns of genes from supplementary tables. Genes are given as human symbols even where the study used another organism, and not in the table's order.

Column: v1.xml-TABLE_2-Gene_Alias
Genes (14): ATR BRCA1 BRCA2 FANCA FANCB FANCC FANCD2 FANCE FANCF FANCG FANCI FANCL FANCM RB1

Column: v1.xml-TABLE_3-Gene_Alias
Genes (15): BIRC5 CDKN2A CDKN2B E2F1 E2F2 HLA-B HLA-C ITGA9 MCL1 MDM2 MDM4 MICA TP53 TP73 XRCC1
